Source: Rummagene, which extracts columns of genes from supplementary tables. Genes are given as human symbols even where the study used another organism, and not in the table's order.

Genes (10): CBR1, FSTL1, GPC1, NAMPT, NCF2, PAFAH1B2, PDE4D, PTPN4, SOCS3, TIE1
Column: 12916_2023_Article_3086.nxml--Proteins
Caption: We comprehensively searched a list of druggable genes [15], the ChEMBL (release **2**)  Summary of druggability and clinical development activity for multiple myeloma associated with causal associations on Mendelian randomization analysisNAMPTIn developmentTIE1FSTL1CBR1GZMBPDE4DGPC1C1QCFCGR3BNCF2PTPN4SOCS3PAFAH1B2

Genes (13): C1QC, CBR1, FCGR3B, FSTL1, GPC1, GZMB, NAMPT, NCF2, PAFAH1B2, PDE4D, PTPN4, SOCS3, TIE1
Column: 12916_2023_Article_3086.nxml--Target; 12916_2023_3086_MOESM1_ESM.xlsx-Table_S2-Table_S2_Genetic_variants_for_Mendelian_randomization_analysis_of_the_associations_between_causal_risk_proteins_and_multiple_myeloma; 12916_2023_3086_MOESM1_ESM.xlsx-Table_S3-Table_S3_Mendelian_randomization_results_of_causal_risk_proteins_on_multiple_myeloma; 12916_2023_3086_MOESM1_ESM.xlsx-Table_S8-Table_S8_Meta-analysis_for_the_effect_of_genetically_predicted_causal_risk_proteins_on_the_risk_of_MM_from_FinnGen_and_UK_Biobank; 12916_2023_3086_MOESM1_ESM.xlsx-Table_S9-Table_S9_Genetic_variants_for_Mendelian_randomisation_analysis_of_the_associations_between_multiple_myeloma_and_significant_proteins; and 1 more

Paper: PMC10542236
